Paper: PMC11481706
Gene lists read by software from the paper's tables and supplementary files (Rummagene). Names were converted to human gene symbols, whatever the organism studied; row order is not kept.

Column: mbc-35-ar133-s001.pdf-1-NLRP3
Genes (50): ACTN1, ADGRG1, ANXA10, ATOSA, CAVIN2, CCL26, CCN1, CDKN1A, DCLK1, DSP, EDNRB, EIF4E3, EPB41L4B, FERMT2, FGF1, FKBP14, FLG, GALNT5, GALNT6, GLIPR1, GPX3, GSTM3, IGF2BP3, IGFBPL1, IL11, KCNQ5, KRTAP2-3, LAMC2, LTBP1, MTCL3, MXD1, MYL9, P4HA2, PALLD, PHGDH, PPM1K, PRKACB, PTK7, RAB30, RAB32, RASD1, SLC4A4, SMPDL3A, TET1, TLR4, TPM1, TSPAN1, TUBB2A, VGLL3, ZNF23

Column: mbc-35-ar133-s001.pdf-1-DGAT2
Genes (42): AHNAK2, ALDH1A3, ALDH3A2, ALPP, APOBEC3G, ATP9B, CDK15, CFB, CFP, CRYBG1, CSF1, CYP1B1, DOCK4, FRMD3, GGT5, GLI3, H1-2, HLA-DMA, HLA-DMB, HLA-DRB4, HMGA2, HPSE, MAL2, MARCKSL1, MICALL2, NFKBIA, NIPAL1, NNMT, PARD6B, PLAT, PTGS1, RAB17, RGS3, S100A2, S100A4, SORL1, TBC1D12, TGFB1, THBD, TIA1, TOX, TXK

Column: mbc-35-ar133-s001.pdf-1-IGF2BP3
Genes (12): ANKRD1, GDPD1, HLA-F, LRRC2, NR2F1, PGM2, SGMS2, SHC3, TACSTD2, TLR4, TRIB1, UPP1

Column: mbc-35-ar133-s001.pdf-1-TNIK
Genes (47): BCL2, BLVRA, BZW2, C6orf141, CFAP251, CPA3, DUSP14, ELL2, ENC1, F2RL2, FADS3, GARS1, GBP2, HK2, HNMT, INHBA, ISG15, KLHL7, LBH, LRP10, MAGI1, MAPKAPK2, MATCAP2, MSRB3, MYL12A, NCOR2, NEGR1, NEXN, NIBAN1, NR2F2, OSBPL1A, OXSR1, PAFAH1B2, PAWR, PCSK9, PLAC1, PLEKHA8, POPDC3, PPP1R12A, PTGER4, PTPN22, RAB8B, RBPMS, RTL3, SPANXB1, TSC22D2, YPEL2

Column: mbc-35-ar133-s001.pdf-2-RBMS3
Genes (50): ANKRD1, BCL2, BLVRA, BZW2, C6orf141, COL8A1, CPA3, DUSP14, ELL2, F2RL2, FADS3, GARS1, GBP2, GDPD1, GFOD1, GSN, HLA-F, IL18, INHBA, ISG15, KLHL7, LRRC2, MATCAP2, MSRB3, MYL12A, NEGR1, NEXN, NIBAN1, NR2F1, OSBPL1A, PCSK9, PGM2, PLAC1, PLEKHA8, POPDC3, PPP1R12A, PTGER4, PTPN22, PTPRR, RBPMS, RTL3, SGMS2, SHC3, SLIT2, TACSTD2, TNIK, TRIB1, TSC22D2, UPP1, YPEL2

Column: mbc-35-ar133-s001.pdf-3-HNMT
Genes (14): CFAP251, ENC1, HK2, LBH, LRP10, MAGI1, MAPKAPK2, NCOR2, NR2F2, OXSR1, PAFAH1B2, PAWR, RAB8B, SPANXB1
